Paper: PMC8043749
Gene lists read by software from the paper's tables and supplementary files (Rummagene). Names were converted to human gene symbols, whatever the organism studied; row order is not kept.

Column: elife-63207-supp1.xlsx-PheWAS_Pleio_and_Polygen-Name
Caption: mouse strain. (B) Distribution of body weights present in our annotated dataset. Also see **Supplementary file 1**  Full metadata related to the created annotated dataset.Metadata columns includes strain, sex, arena, testing date, weight, training/validation split, animal number, starting frame for clip, duration of clip, clip identity in released dataset, and clip identity referenced in this paper
Genes (509): A4GALT ABCC9 ABHD5 ABLIM3 ACKR2 ACO2 ACTG2 ACTRT3 ACVR2B ADAMTS19 ADAMTS9 ADCK5 ADRB2 ADSL AEBP2 AFAP1L1 AGO2 ALDH7A1 ALPK2 ALS2CL ANKRD53 ANKRD54 ANO10 APOLD1 ARC ARFGAP3 ARHGAP8 ARHGDIB ARHGEF37 ARPP21 ARSI ART4 ASTN1 ATF4 ATF7IP ATOH8 ATP6V1B1 ATRIP BAIAP2L2 BCAT1 BCL2L14 BHLHE41 BMAL2 BOP1 BRINP2 C1QTNF6 CACNA1E CACNA1I CACNG2 CAMK2A CAMP CAPG CBX6 CBY1 CCBE1 CCDC12 CCDC134 CCDC166 CCDC174 CCDC51 CCDC91 CCK CCR4 CCR8 CD74 CD8A CDC25A CDC42EP1 CDCP1 CENPM CEP192 CEP76 CHADL CHCHD4 CHL1 CHMP3 CHSY3 CIDEA CIMIP4 CLDN11 CLEC3B CMC1 CMTM7 CMTM8 CNTN3 CNTN6 COG6 COL22A1 COL7A1 CPLX4 CREBL2 CRIPTO CRTAP CSDC2 CSF1R CSNK1A1 CSNK1E CSPG5 CTDSPL CTNNA2 CTNNB1 CTXN3 CXCR6 CYB5R3 CYP11B1 CYP26B1 CYP8B1 CYTH4 DCTN1 DDX17 DDX47 DERA DESI1 DGAT1 DGUOK DHX30 DMC1 DNAJB7 DNAL4 DUSP16 DYNC1LI1 EEF1D EFCAB6 EIF1B EIF3L EIF4E3 EIF5A2 ELP6 EMX1 ENTHD1 ENTPD3 EOGT EOMES EP300 EPM2AIP1 EPPK1 EPS8 ETNK1 ETV6 EVA1A EXOC6B EXOG EXOSC7 FAM135B FAM227A FAT4 FBLN2 FBN2 FBXL2 FBXO38 FECH FGD5 FGFR1OP2 FOXH1 FOXP1 FRMD4B GADL1 GCAT GFUS GGCX GLB1 GLUL GNAL GOLGA4 GOLT1B GPD1L GPIHBP1 GPR160 GPT GRAP2 GRIN2B GRINA GSDMD GTPBP1 GUCY2C GXYLT2 GYS2 HHATL HK2 HMCN1 HMGXB3 HTR4 IER5 IFT27 IL17B IL2RB IMMT IMPA2 IQSEC1 ITGA9 ITPR2 JOSD1 KBTBD8 KCNJ4 KCNK9 KCNMB2 KDELR3 KDM3A KHDRBS3 KIAA0930 KIAA1143 KIAA1614 KIF15 KIF9 KIFC2 KLHL18 KLHL40 KRAS L3MBTL2 LAMC1 LDHB LDLRAD4 LGALS2 LIMD1 LMAN1 LMO3 LRIG1 LRP6 LRRC14 LRRC2 LRRC24 LRRC31 LRRFIP2 LRRIQ4 LRRTM1 LRRTM4 LSM3 LTF LY6H LY6K LYNX1 LYPD2 LZTFL1 M1AP MAFA MAFF MAGI1 MALT1 MANSC1 MAP4 MAPK15 MAT2A MB MC2R MC4R MCHR1 MECOM MED21 MEGF10 MEI1 MGAT3 MGP MGST1 MICALL1 MIEF1 MIMS1 MITF MLH1 MOB1A MOBP MPPE1 MPPED1 MR1 MROH1 MROH6 MRPL19 MRPL35 MRPS35 MTHFD2 MYH9 MYNN MYRIP NAGA NBEAL2 NCF2 NDST1 NDUFA6 NEDD4L NFAM1 NME6 NMNAT2 NOL12 NPL NRBP2 NUP210 NUP50 ONECUT2 OSBPL10 OXSR1 PACSIN2 PAIP2B PARP10 PARVB PARVG PCYOX1L PDC PDCD6IP PDE3A PDGFB PDGFRB PDZRN3 PHAX PHC3 PHF21B PHF5A PICK1 PIEZO2 PIK3C2G PLA2G4A PLA2G6 PLBD1 PLCZ1 PLD1 PLEC PLEKHA5 PMM1 PNPLA3 PNPLA5 POLDIP3 POLE4 POLR2F POLR3H PPARGC1B PPFIBP1 PPP1R16A PPP4R2 PRG4 PRICKLE2 PRKCI PROK2 PROSER1 PRR5 PRSS50 PSCA PSMG2 PTCD3 PTGS2 PTHLH PTK2 PTPN23 PTPRO PUF60 PVALB RANGAP1 RASSF8 RBFOX2 RBMS3 RBX1 RECQL4 REG3A RERG RERGL RETSAT RGL1 RGS16 RGS8 RGSL1 RHPN1 RNASEL RNF103 RNF2 RPL14 RPL22L1 RPL8 RPS14 RPS19BP1 RPSA RYBP SACK1H SAMM50 SCAP SCN5A SCRIB SCUBE1 SEC11C SEC62 SERHL2 SETD2 SFXN5 SGSM3 SH3BP1 SH3TC2 SHISA5 SHISA8 SHQ1 SIRAL2 SKIL SLC15A5 SLC16A8 SLC22A13 SLC25A17 SLC25A26 SLC25A38 SLC26A2 SLC27A6 SLC2A2 SLC33A2 SLC39A4 SLC41A3 SLC45A4 SLC6A20 SLC6A6 SLC6A7 SLC7A14 SLCO1A2 SLCO1C1 SLURP1 SMARCC1 SMC1B SMCO3 SMDT1 SMG7 SMYD1 SNRK SOX10 SOX5 SPATC1 SPINK7 SPINK8 SPIRE1 SREBF2 SSPN ST13 ST8SIA1 ST8SIA3 STAC STAMBP STK38L STX6 SUCLG1 SUCLG2 SULT4A1 SUN2 SUSD5 SWT1 SYNGR1 TAB1 TACR1 TCAIM TCF20 TCF7L1 TCOF1 TEDDM1 TEF TET3 TEX261 TGFBR2 THEM6 TIGD5 TM7SF3 TMA7 TMEM158 TMEM184B TMEM42 TMEM43 TMIE TMPPE TNFRSF13C TNIK TNRC6B TOB2 TOMM22 TOP1MT TOPAZ1 TRAK1 TRANK1 TRAPPC9 TREX1 TRH TRIM71 TRIOBP TRMT1L TSEN15 TTC21A TTLL1 TTLL12 TXN2 TXNL1 UBA3 UBP1 UCN2 ULK4 USP39 VAMP5 VAMP8 VAX2 WBP11 WBP2NL WDR48 WDR54 WDR7 XIRP1 XPNPEP3 XRCC6 XYLB ZC3H3 ZC3H7B ZCWPW2 ZFP41 ZFTRAF1 ZKSCAN7 ZNF250 ZNF251 ZNF35 ZNF445 ZNF623 ZNF638 ZNF648 ZNF7
